Paper: PMC3130285 (part 1 of 2)
Gene lists read by software from the paper's tables and supplementary files (Rummagene). Names were converted to human gene symbols, whatever the organism studied; row order is not kept.

Column: supp_gkr120_TableS3-NB1_5hmC_peak_table.xls-peak_chip_NB1-5hmC_loess_ann-Unnamed_8
Caption: Supplementary Data
Genes (1040): UBL4A, TMEM200B, SGCE, BGN, IFI27, MAP2, ERI1, MAGOH, CCDC177, HOXC8, PNMA5, SLIT1, PACC1, LHCGR, FABP5, GNA13, RRAD, TPRG1, CATSPERZ, JAKMIP3, FRMD1, NT5DC2, SLC25A24, WNT5B, TSPAN3, NFIL3, FKBP5, TEX26, KRT72, COL4A1, PTPRA, ZCCHC12, RAB11FIP4, NNAT, ANKRD27, HCN1, PITPNM3, ZMYND10, MITF, EPB41, CHDH, CPED1, SDK2, GSX2, TACR2, HIC1, PURA, TGFBI, SOX7, CTBP2, ADORA2B, FAM131B, ARHGAP22, SH3BP5L, ANTXR1, DEPP1, RBM38, C1orf210, SCT, KIAA0232, NID1, MYOG, RNF141, CCR6, KRT80, TCIRG1, MBOAT1, RNASE7, METTL24, DPYSL2, RTP1, HDAC1, COL1A1, GPHA2, ZNF142, UBE2V1, L3MBTL3, NMUR1, PCSK6, POLE, ECRG4, RCOR1, CASQ1, B3GNT2, MFAP3L, HOMER3, MBD1, TMEM61, KCTD6, KLF11, IL21R, MAGEB6, TECTA, ADNP2, SLC26A9, COL16A1, DLG4, GAS7, LRRFIP1, CETP, ESX1, ZBTB48, HSD17B3, SSMEM1, F8, DEDD2, MYOZ3, MRNIP, TAFA5, GATA1, PLPBP, NIBAN2, BRF1, FGR, CCL27, POU6F1, RAB31, VEGFB, SPATC1, DAGLA, TMEM213, CPT1C, SLC35D2, DENND3, QTGAL, RTN2, GCC1, MAGEB1, ORMDL1, PLD6, B3GAT2, ANKRD34C, ZNF703, TMEM95, SOFU1, PCDHB7, RIPOR1, CCDC50, ZNF239, ULK2, KCNE1, CREB3, MX1, NFATC1, SYCE1, QSOX2, EDNRA, TPPP3, GZF1, AXIN1, MRPL21, WARS1, LRIT1, CST11, CLSTN3, C1QL2, U2AF2, PIM3, LGALS3, LHFPL2, CREB1, ABLIM1, PKIA, MIOS, SGK2, PLBD1, XTBD1, HLA-DPA1, ATP2A2, LRRC8D, IAH1, RPL26, ICE1, MARVELD2, DEFB136, RNF214, LANCL1, PLXNC1, DDR1, ARHGAP35, TUB, ZBTB39, CHST8, CDC42EP5, SLC22A17, ZBTB40, KIF21B, POLR3GL, NAP1L5, CDH23, TTC36, NDRG4, PDLIM4, EIF4E3, TMEM54, TSPAN11, SLN, EML1, SLC25A33, PPP1R3G, RNPS1, TMEM171, CADM4, MDFI, HSH2D, XDH, TCIM, KEL, NEDD9, MSI1, SNX6, SFRP1, FEZ1, ATP10A, GOLGA4, FHOD1, RASSF1, CHST3, GOLM1, TRIP13, ST6GAL1, FBLIM1, TEKT3, GIMAP1, MPV17, FUCA2, SMOX, HERPUD2, TMPRSS3, RASGRP2, CMIP, HPX, SLC37A1, SFXN4, CREB3L1, SLC22A2, BACH1, PRCD, METTL26, CRYGB, SPAG7, ACO1, VWA3B, RASIP1, PLCE1, HIPK2, YWHAH, RGMA, SUPT20HL2, KCNE5, NEURL3, SIX5, S100P, IL9, SOHLH1, CYB5B, TXNL4B, NRM, TMEM125, PPP1R2, ZNF516, MOB3A, EXOSC2, SNX22, CLRN2, TRIP6, PARD6B, IPO8, ZNF526, FIGNL1, F11, SLC43A3, ENHO, TRPV6, PARVB, ASIC2, MRPS23, C21orf58, RBM8A, ATP6V0A2, DMD, HRK, FAM76A, DHRSX, ATP2B4, SERP2, SLC9A8, CCL14, GNAS, OR52N2, PCK1, GALNT10, CFAP184, ALG10, TPK1, UBE2N, COLEC11, SYPL1, SYPL2, SIGLEC1, ATP11C, PLEKHA6, CHAF1B, FAM78A, CPNE6, TFAP2C, SNAP47, GLI2, MCF2L, SNRNP40, KRT84, TMEM209, DECR2, CSMD2, ATP2C2, DEDD, WDR1, LRRC4, PNMA6A, KCNJ11, SEZ6, ALDH8A1, AFF3, HPD, NSFL1C, WDR25, AMPD2, PARP12, CCKAR, FADS2, TGM4, RPA4, TLCD3A, URI1, NPR2, ZNF250, TTLL2, BRMS1, ARHGAP21, ADARB1, SYBU, EPHA2, SFRP4, SIRPA, ENDOD1, KCNA6, PRAP1, EPB41L1, SEMA7A, PRRG3, ATP1B1, HSD17B4, MYF5, FAM217B, C3orf70, ADAMTSL2, BGLAP, FGFR4, ECE2, INSIG1, BIN3, KIF25, ROBO3, SURF4, AGAP2, SLC12A8, UPF2, PDZRN3, KDM8, USP3, NPSR1, TBC1D14, TFEB, SNRPA, CYP4V2, EBP, ACKR1, MED13L, PC, GRHL3, RNF7, TNNT2, HMGCS2, RILP, GZMK, LPP, AKNA, MAN2A1, KRI1, SBNO2, KY, SHANK3, CLEC9A, HHIPL1, DHFR, EMX2, SSRP1, SOX15, SNX17, TMEM158, XYLB, PLA2G2C, LPIN2, RBM24, COMMD9, SH2B2, TRIL, ZDHHC13, MACC1, SLC75A1, DHH, SPMIP2, MAPRE2, FZD5, SCARA3, VCP, FAM181A, MICOS10, SLC25A25, LBP, REST, ZDHHC11, HPR, SLC5A10, DUSP3, QSOX1, SMAD3, RECQL4, ADGRG6, CHN2, UHRF1, PLEKHG6, LIMCH1, MATN1, PACS2, SOX1, IGF2BP2, MC1R, DDX17, HRH1, TAS2R41, TBR1, C10orf88, PLEKHG3, EMC9, ZNF71, RCSD1, TMEM263, GET4, CRIP3, TMSB4Y, THY1, SORL1, CPLX2, MTA2, HNF1B, UTS2B, RHBDL1, TAF9B, C3orf62, SH2D4A, TAGAP, SETD9, RENBP, BTG2, NRROS, ARRB1, FAM9A, RAB11FIP3, FAIM2, C1orf198, PROZ, ERI3, NPEPL1, SPIDR, RCN1, LRRC14B, FAM180A, RTP2, IFT38, STIMATE, TMEM175, NOP2, BOLA3, TOP3A, LOXL1, KRT36, TMEM91, RNF32, SCAND3, GOLGA3, SEC14L5, GIMAP5, KRTAP12-1, LRRC10, FKBP4, FIZ1, GALP, CDAN1, LPCAT3, ATP13A2, DOK1, CYGB, TMEM163, SUN5, ARHGAP10, EIF5A2, IQSEC1, BCL6, SRMS, PDYN, CDC42EP4, PPP1R14C, TBC1D21, CDK15, EMID1, SH3PXD2B, GSG1L, SCX, CPEB1, CCDC68, MPST, CLDN14, KRT31, CATSPER4, CCDC136, GDF11, WNT2B, PRAG1, ZBTB12, MMP2, SLC7A7, FSD1, MAMLD1, CBX6, ACSS1, FUOM, IL11, FMOD, IL10RB, NTM, PLXNB3, EFR3A, DOCK3, AQP6, MIOX, ZNF513, DLEC1, RNF167, RPL22, HMGB3, STK38L, TTYH2, SERTAD3, ERICH1, AMOTL2, ZBED1, ZC3H6, PASK, MAMSTR, MELTF, DNLZ, OBSL1, PFKP, GAS6, LACC1, SIRPB2, KRT6A, FBP1, DYSF, ADAMTS15, PSMG4, SP140L, P2RX3, CCDC80, GRID1, ZNF623, GSN, CFAP97D1, BDKRB2, MCOLN2, LOXHD1, MAPK4, NOL3, XPNPEP1, LKAAEAR1, TIGD1, THBS2, TULP3, KRT40, BSPRY, SLC45A4, GALNS, ACSF2, POLD1, PAQR7, SNAI2, LCK, XYLT1, JMJD8, TRAF1, PIRT, MKNK1, PTGIS, INPP5F, XRCC3, OR8B4, EHF, TMEM139, AP5Z1, HLA-DMA, KREMEN1, PRR21, DRC7, NRK, BAIAP2L2, PPFIA4, PXDNL, UBALD1, NRIP3, CRIM1, RTTN, TMIGD2, TMC6, KLK2, SPEF1, NCF4, PPP2R2D, SNED1, EPHX1, BMP15, PDE6A, H4C14, KLHL25, RASGRP3, NMT2, SPACA6, SENP3, HABP2, UPB1, SLC5A7, CDKN2A, INPP5D, ZNF276, CFAP90, ITGB4, HPSE2, ZNF25, ME1, UBA1, PDE4A, DMKN, ZNF366, CXorf65, APOA1, ACBD4, AGXT, TAC4, NDST2, SYT2, CREB5, FHAD1, AQP5, PHACTR3, RTL1, PANK1, SST, AGPAT3, HCRTR1, PCBP4, CCDC137, ZNF583, HLA-DPB1, GDNF, CTSH, PADI1, TERB1, WDR97, LAG3, DUSP5, GTF2A1, SLC16A9, HCAR1, TEX12, ZIC4, RGS3, EXOC8, MPDU1, KMT5B, ADAM30, TEX55, GPRC5B, NCAM2, LRTM1, HDGFL3, TAP1, TMEM167B, FOXN3, INKA2, MARVELD3, SLC2A10, MACF1, PTGER1, KIAA1549L, C1QTNF3, KCNJ2, HSD3B7, HYPK, PHAF1, ARHGAP24, PPP3R2, KLHDC3, NUMBL, ADI1, CYP4X1, WDR37, OR12D2, CRYAB, CD93, PNOC, CASP7, CCL17, TMOD4, ETFA, LTBP1, CUL9, PRKCZ, EFNB3, FOXO1, MYO18A, HS3ST6, GCOM1, CAMKK1, NEU4, PDE6B, SEC16B, ARMCX1, CLDN1, DIP2C, MAP4, F12, ITPRIP, LIMS3, PEF1, CMTM7, EPDR1, LNX1, MOBP, ECE1, MTNR1B, MAP1A, EID3, MID1, ZNF687, PDZK1IP1, ARHGEF18, PLEKHG5, ERG, PLOD2, KCTD12, FGFBP1, GDI1, SLC20A1, NLRP12, KCNJ4, TSTD1, WDR73, PLEKHN1, USP12, C1orf122, MEGF11, COPS9, LRRC27, SUMO3, ATOH8, GRAMD4, LAMA3, PRPF3, ACER2, RAP1A, CHRM4, MED29, LAMB3, CDYL, ADM5, TSPYL5, MTERF1, TSGA10, PLCG1, TNFRSF19, SYNPO2L, P2RX4, LGALS7, GRIA4, PNCK, TNFRSF13B, ITM2B, MAGED4B, GABRE, RBP1, SHISA2, CYS1, KL, PRDM2, DEFB135, PPP1R27, KCNIP1, PLXNA1, SH2D4B, BHLHE40, EMC10, LFNG, MN1, IGFBP5, IL20RA, PWP2, FKRP, CHMP4C, PCARE, BPIFB3, GPR153, IGSF11, PDSS2, CNDP1, ANKRD26, ZFTA, WDR31, CLN6, ZSCAN31, EIF3F, PTAFR, NEDD4L, C6orf58, SERINC4, MAGED4, CFAP141, RBP5, ZNF579, IFNL2, UNC93A, CNTD1, GARIN5A, PLEKHA2, SH2B3, FABP6, MUC4, FTL, ATPAF2, ADIG, SOWAHD, ALG10B, CCDC40, NUTM2A, VAMP3, SFRP2, TNFAIP2, MAGIX, WDR86, CDC42EP2, TGFA, RBFOX3, NGFR, CIMIP2C, GRK6, RASSF5, WFIKKN2, CLDN18, PLEKHA1, KIAA0040, INAVA, OXSR1, IFNL3, ACKR5, LDHAL6B, BTN3A3, SPECC1, RARRES1, BBC3, SLC48A1, EMC8, CLCF1, SUV39H1, GCSH, CAPN13, SP5, FAM222B, TIRAP, UCHL1, H4C13, YY2, PREX1, NLGN2, PKD2L2, RIMS4, BMP8A, RFT1, PRKAA2, ST3GAL5, UCN2, SLCO5A1, GJB2, SLC38A3, BCAS3, DUSP29, ZNF471, TNNT1, CHST7, MALT1, ARHGEF39, STRA6, CSNK2A1, SDC1, HTR3E, PAGR1, PRSS36, LGI2, WWC2, SLC34A1, CD151, OGG1, PCDHGA5, HVCN1, KCNA4, RIMS3, DBX1, SLC22A3, FAM20B, GAL, TPI1, SYNPR, COA3, ACTMAP, OAS2, GPRIN2, SH3GL2, IL17RA, ELK1, ADRA1D, SLC35B1, SMIM43, UTY, TTC23L, SRP14, ALDH1A2, NET1, STAMBPL1, CEBPA, TMTC1, OGFOD1, DSP, ARL4C, KRTAP20-4, LARP1, DNAL4, PPFIBP2, DOCK1, COX5B, MYH7B, CD34, ASPRV1, PRKX, RUVBL1, IPO5, KCNIP2, TBC1D10A, ZG16B, PLEKHO1, ADORA3, SYNGR1, THUMPD2, RSPH14, ATP1B2, DDX41, FMNL3, TMEM208, PLXNA4, ERN1, SUPT4H1, CMTM1, CT83, PMP22, P3H3, RGS5, DCTN3, ALG12, LIN9, MYLK2, DMP1, MFAP2, LSP1, LSM7, ARF5, TP53INP2, UNC13D, TSPAN18, CLDN19, IL23A, BCAT2, CD5L, RAB6B, DNAH5, ACSF3, PLEC, ERICH6, RXFP4, DKK3, PLCL2, SQLE, H4C15, PER1, HES7, CD82, ARHGEF3, HHAT, BCL2, DLGAP4, CPS1, CADM1, H3C11, SPACA5B, STEAP4, MASP1, DNMT3A, TTLL10, OR6V1, SDF4, HMGB4, BMP7, LRRC37B, NR4A3, C17orf107, HTR2C, BANP, EMILIN1, POMC, DSCAML1, SDK1, ANXA5, CRNN, AASDHPPT

Column: supp_gkr120_TableS3-NB1_5hmC_peak_table.xls-peak_chip_NB1-5hmC_loess_ann-Unnamed_13
Caption: Supplementary Data
Genes (675): NOS3, DAXX, ZBTB16, ST3GAL5, IZUMO4, GAS6, COX4I1, PXDN, ARHGAP45, CHERP, MITF, TMC8, CACNA1H, PCDHGA2, ACSL1, LRRC14, TNPO2, RASA3, CRELD2, SPPL2B, MAGEB4, PIK3CD, NR1H2, OPRL1, CEP72, FBRSL1, NLRP12, PGBD5, EXOC3, VPS9D1, C1orf159, GPR162, LMF1, PCBP4, ATP9B, TEX29, SYT17, USP27X, CDKN1A, NET1, SSC5D, BCOR, GID4, ITGB4, AMIGO3, PGAM5, COQ8B, CHST8, SRCIN1, TEKTL1, CAPN15, DUSP29, SLC8A2, GAK, MBTPS2, CARS2, CAND2, TYMS, PDE6B, ADD1, RHOBTB2, KIF17, PLEC, CSTF1, GNPTG, TMEM91, GLIS3, MCF2L, PTPRA, ZNF496, KBTBD3, PMS1, CELSR3, ABCA2, SLCO4A1, BBC3, ZNF710, GALNS, COL7A1, RECQL5, LSP1, KIF1A, SLC24A3, ZIC4, DOCK6, SIX3, COL18A1, JMJD4, ITGAX, SFN, YDJC, ABL1, YRDC, FUT4, CD81, FSD1, SDK1, JARID2, DLGAP2, CACNG7, MUC5B, MAP4, SDCCAG8, UCKL1, IGF1R, SLX9, MYRF, CREBBP, RNF144A, FBXO46, WBP2, PRRC2B, DENND2B, ZNF768, AFAP1, ZBTB7A, ASMT, IRS1, KIAA0930, RASSF1, IQSEC2, AP2A2, ZNF526, TRPM4, MBNL2, NOP14, DDX17, MUC6, BCAR1, CSNK1D, TSGA10, PLCD3, ALDH3B2, HELZ2, EPB41L1, SGK2, PRKCZ, ACTRT2, TRAPPC10, ERG, RTN4R, PCGF3, CAMK2G, OSBPL5, HRH1, INPP5F, CLIP2, ECE2, SRRM2, PTMS, ADAP1, UBE2J2, AGPAT3, BRSK1, ADGRA1, SORCS2, CHN2, TMCC2, RNF43, LASP1, CCDC50, CDK9, AXIN1, ANKRD11, SERTAD3, SDF4, FZD9, APCDD1L, CPED1, GGN, CEP104, ZNF524, PIM3, CBFA2T3, ZNF689, NPAS4, TPPP, TRAPPC2L, NOXO1, UBE2V1, TESMIN, FOXN3, MRPL23, CUEDC1, FAM171A1, ST6GALNAC4, ITPR1, SPG7, ZNF503, EIF4G1, RASSF4, AOPEP, NME4, INSR, PKD1, LRRFIP1, RASGRP3, C2CD4C, DYNC2I1, VAV2, B4GALT7, PPAN, LHX6, SHC2, DIAPH2, SCAMP4, MAN2B1, MAGED4, SKI, ABLIM2, ZFYVE28, PPAN-P2RY11, AUTS2, ADAT3, SH3PXD2B, A1BG, WFIKKN2, ARHGAP27, OSBPL2, TMEM250, GEMIN4, IQSEC1, RTN2, BRI3BP, FBXL18, MYO10, TTC7B, FOXK2, ZDHHC1, SMTNL2, UTS2B, CLDN18, LIPE, SH2D4B, USF1, ARHGEF18, ADAMTSL2, NSD1, NIBAN2, TBXAS1, SSBP3, MFSD12, ZKSCAN7, PC, KIAA1549, F8, CSNK1G2, LOXHD1, DMPK, SLC12A7, GARIN5A, SHANK2, PHRF1, HPDL, TSPEAR, LIMS2, KLHL17, TST, CHRNA4, CACNA1A, AGAP3, SLC16A3, PANX2, DOHH, HSFX1, RGS12, TRAPPC12, DMD, SYTL1, NDST1, PTAFR, PCDHGA1, PDE4A, BCS1L, MED16, SLC22A2, TBCD, PPP1R7, PAF1, HDAC4, BCL6, LRP5, RPL10, ERLIN2, PCDHGB2, PHOSPHO1, ACADVL, LMNB2, LTBP1, POU6F1, PRUNE2, CDYL, NRROS, HERC3, NR4A3, HLA-DOA, SMOC2, CFAP410, GDNF, MAGI1, ZNF239, ZFYVE21, C2orf15, IRS2, ISLR2, FCSK, QSOX2, TSSK2, PNMA8B, PCSK7, SND1, FAM219A, ZCCHC17, MYO1E, MYO18A, IGHMBP2, SPMIP6, PXMP2, TNFSF13, DHX38, HSPB6, GSE1, CAMKK1, FBXW5, PSME2, GPSM1, WDR13, PPP2R3B, ZNF205, BICD2, TXNRD1, COL9A3, TUBGCP6, PLCH2, TCF7L1, LAMA5, ATP2A3, FRMD1, HHEX, MYH10, RAC1, C19orf44, EGFL8, AMFR, PTPRN2, SART1, ZFPM1, MGAT1, GNA11, INHBB, BLCAP, SLC27A1, DMRTA2, GRAMD4, GRHL3, C2CD2, TSPAN18, PLXNA3, B3GNT9, NMB, WNT2B, PCNT, SGTA, INAVA, GDF10, LRFN4, GATA6, MGAT3, F7, SLC26A1, ICAM5, PRRT1, CHST3, SLC10A3, EMC10, GRIN3B, MRC2, BTBD6, ASAP2, CBX4, WDR24, LRRC4B, POLRMT, CCDC68, KLF6, PPP1R3D, MEX3A, LTAP1, GSG1L, NEURL4, NFASC, CLYBL, SLC38A12, SMAD3, SLC26A9, LPCAT1, STRA6, SNX18, INPP5A, LONP1, DLGAP1, GAS7, DOT1L, NOTCH1, DAZAP1, CCR6, PRRT2, ATXN1, ZC3H12D, AKT3, GJC2, HEBP1, FLRT1, ALOX12, HERC2, SLC12A9, ANKRD9, AKAP17A, TSC2, SH3PXD2A, SYNGR1, MGRN1, HAPLN4, EFNB2, ARHGEF10, CHD4, ELAVL1, SBNO2, ITPRIPL2, KCNIP1, DNAAF5, ADARB2, KDM2B, EHMT1, SYBU, WNT5B, BAIAP2, TAF4, UAP1L1, BSN, ATXN1L, USP42, CFAP74, ZNF672, EIF4E3, IRF2BP1, FSTL3, MSH3, KCTD11, NEU4, MTFR1L, WNT5A, FSCN1, QTGAL, CLDN14, RPL13A, MFAP3L, EPS15L1, TBC1D22A, KLHL26, RPTOR, PTPRM, OPCML, PCDHGB1, ARID3A, NTM, PEG10, TBC1D16, PCSK4, AGAP1, EHD1, ANO8, SLC45A4, HSFX2, ANKRD34A, TSNARE1, NPHP4, UNC93B1, IGF2BP2, LRRC8A, CCDC122, DIP2C, PFKP, FURIN, CXXC5, FGF17, ASPSCR1, URB1, ENTPD8, CHST1, RASSF5, RGS3, PTBP1, ZFP36, TADA2B, MAGED4B, SLC6A1, KLF16, FXR2, CTDP1, NEDD9, DLGAP4, RGS9BP, TRAPPC9, SETD5, CHRNE, CSMD2, HCN2, RPS6KA4, ESRP2, CAMTA2, MYH9, SLC25A6, TMPRSS3, TTYH2, TMEM151B, GNG7, CLCN6, SPACA5, PPP1CA, NFATC1, AGPAT4, PIK3R2, PER3, ARID3C, IDUA, TYMP, BAHCC1, KIAA0040, CCDC106, ASPHD1, HYPK, TNK2, CUX1, VPS16, ULK1, SNRNP70, WARS1, PGS1, TENT4A, PLA2G6, SLC6A3, BCR, MACROD1, CHLSN, KAZALD1, TLN1, EIF4E2, VGLL4, PCDHGA3, NEDD4L, ZBTB4, GAL3ST3, AGRN, ASPNAT, B4GALNT4, EPHA10, INKA2, CACNA2D3, IGFALS, SLC9A5, RNF123, APC2, IFT140, CAMTA1, CRYAA, IRGQ, LRRC8D, PRDM16, C1orf94, TNFSF12-TNFSF13, EIF2B4, WNT3, RAI1, DYSF, MAD1L1, GREB1, PABPC4, BOP1, B3GALT6, LFNG, LRRC27, GRIN3A, COLEC11, WFS1, WDR86, MAEA, ZNF574, USP4, ING5, HSPB2, LRRC7, GPR17, ALDH3B1, CRB2, FABP6, GNAS, FAM50B, KDM4B, STRN4, CHST11, ZNF821, NAIF1, ACAA2, INPP5K, PIP5K1C, BRF1, LCK, TERT, JPH3, SLC16A11, EML3, HEY2, TAFA5, PHACTR3, ATP6V0A4, ATP11A, COL4A2, CTBP2, ADM2, PLXNB2, KATNAL2, FGFRL1, INHA, SETD1A, PLPP1, DEDD, KCNK4, NFIX, PRKAR1B, EVPL, NUDT21, GRM4, SLC25A24, CACTIN, FGFR3, CMIP, PEDS1-UBE2V1, ZKSCAN3, PCDHGA4, SYCE1, LAMA3, RNF126, BRD9, SLC8A3, ZNF623, LOXL3, BRD1, WDR97, SLC25A11, EP400, IL17RB, TRIP13, NMRK2, TUB, SSU72, SERINC4, NPRL2, PSMB9, TNFRSF19, SPRTN, CREB5, ADORA3, MX1, SLC22A1, ESS2, CPEB1, PLEKHG5, SMCR8, LTBP3, STKLD1, ERICH1, TNRC18, VPS13D, VPS37B

Column: supp_gkr120_TableS1-NB1_5mC_peak_table.xls-peak_chip_NB1_5mC-loess_ann-Unnamed_8
Caption: Supplementary Data
Genes (475): POU3F3, CTAG1A, SH3BP2, STPG4, WHR1, PTPDC1, AHSA1, SLC16A3, SPESP1, KCTD17, IRAK4, GAD1, WDR77, PNCK, OTOF, PRR23B, BOLL, SACK1G, SERINC5, ZNF672, ZNRF4, PRR20B, SERPINB13, CLDN10, ATF1, SRI, MFSD6, SLC2A5, PMAIP1, INSL6, PKP3, POTEH, C16orf86, ALX3, PPP1R2C, PRR20C, DPEP3, GART, ACER2, SLC13A2, RGPD3, SRSF2, PCMT1, CHRNA9, BIRC7, STARD13, C2orf66, PDHA2, CD7, PTPRU, CYP7B1, ENTPD8, LARGE2, H3-5, KLHL17, H3C6, PDE2A, DNAJB8, TRIM73, ENAH, BTBD18, NOC2L, RPS4X, MAD1L1, SLC41A3, MTURN, UBE2U, NBPF3, H2AC1, H2AB1, GJB4, VPS13C, RBMXL2, TBC1D24, NNAT, PLLP, GSDMD, DDI1, TRIML2, SHISA6, PRPS1L1, PRR20A, C1QTNF7, EFCAB10, SHC2, TRPV6, ASIC2, NPB, CACUL1, DDX60L, EDN3, MSANTD1, FAM217B, CNN2, DRC1, ASPA, LIPT1, ECE1, CETN1, SARS2, CSNK1A1L, RASGRF2, MFSD11, CLHC1, SSTR4, SAMTOR, FAM53B, H2AB2, CPN1, LCAT, TFAP2C, UBASH3A, USP22, CTPS1, G6PC1, ADRA2B, NAT14, RASGRP3, SNAP47, IKZF1, PRR20E, RUNX3, PDE6B, SCN10A, CYP20A1, BCL6, CHCHD6, C19orf53, OR2T35, F8A1, RIOK2, GPAT2, GSTA2, AP3B2, DAZ3, JMJD8, ITGB4, SH2D4B, NOX5, CTAG2, FBLL1, CATSPER2, PROP1, RBM46, KRT83, NT5C3A, CCDC85C, NPR3, SDK1, ADAD2, CD1A, CBARP, MAP10, PATL1, ITGB1, TTC28, VENTX, SEZ6L, CTIF, RTN2, TRAPPC3L, TMEM81, TBXT, AGBL4, CTAG1B, LCE3C, PIK3C3, TMEM254, EMC9, PRKACG, SOWAHB, SIK3, STRIP1, TGDS, LOXHD1, RAB40AL, TMSB15B, ZNF774, RBM22, SUPT20HL2, DUSP21, ST6GALNAC3, QRICH2, PIWIL2, TFDP3, HABP2, CALML3, F8A3, SPATA22, MBD3L1, DCAF6, RBMY1F, RUFY3, CNP, WNT5B, PPP4R3C, KCNN1, DNAAF10, SACK1F, HIGD1C, TKTL1, RAD51C, CAPN13, H2BW1, RNF113B, ASZ1, LRATD1, LCORL, PIGP, FTH1, KLHL6, SLC16A14, TOPAZ1, COPG1, WDR46, ZNF534, TOR1AIP1, PDE9A, NDUFA13, WNT5A, TLR4, ZIM2, KRT86, PLIN2, PIWIL1, PRR23A, SCP2D1, ZNF331, KRABD3, CLDN18, ATP13A2, GCNT1, KBTBD2, KLHL5, PGC, XAGE1A, VWA5A, SPDYA, NPFFR2, RBM44, ANOS1, ZNF595, DAZL, ADAD1, RRP1B, OR2L3, XAGE3, LMNTD2, ARHGEF18, NOL3, C1QTNF9, DAZ2, SCT, OOEP, MTERF1, SNURF, IRF7, RCN1, DNAH8, RAB27A, MCU, KRTAP12-2, H2AB3, NAP1L5, CCDC177, HORMAD1, KRTAP3-1, MYEOV, CACNA2D1, DAZ1, RUSF1, H3C8, FRMD1, CALCB, ELP5, FOXO1, UMOD, CSRP1, RNASE1, SNRPN, TEX28, ZNF718, VCPIP1, MAB21L2, XAGE1B, CALML5, POTEB, GP1BB, BCAS4, DAZ4, LETM1, CLEC4A, ELMO2, MID1, SSH3, LRIT3, RIPK4, FABP12, FKBP6, MRGPRG, NELFA, TAB2, KRTAP2-4, LRG1, FFAR1, RRP15, ZNF404, LRRC17, ANKAR, TRIM74, TMEM263, TADA3, SAXO4, TNRC6A, MRPS35, MRAP2, GJA5, RCVRN, FADS3, MESP1, PCDHB16, SLC60A2, TUBA3D, CARMIL1, BEND2, SLC25A24, ITPRID2, FAM3C, AGBL5, PGLYRP2, SRSF6, OSGIN1, TDRD1, NR2F2, DDX3Y, MED28, FGD3, ELOA2, MAB21L1, FTMT, TRRAP, PTPN7, VIPAS39, SKAP2, ESRRA, CRTAM, ONECUT2, POTEE, PBX3, OR2T2, MB, GIMAP7, GKN2, GLTP, CHST2, CAT, ANKRD33, FEM1A, GML, STK31, HRG, C5orf47, DDX43, ADSS1, MICU2, RAP1B, TUBA3E, TDRD6, OR1G1, SOAT2, BLK, KRT81, TRPC7, FANK1, FBXL16, FMR1NB, SDF4, MEI1, OCIAD1, IL1R1, TOM1L1, SYNDIG1L, DNAAF19, SPECC1, ARSJ, PEG3, SLC25A31, PHOX2A, PNMA5, PCDHGA10, H3-4, ARHGEF16, NSD3, KIF18B, COX8C, INPP5F, CXorf49, RPL13, ACTL7B, PRSS50, RTN1, EAPP, MXD4, VAPB, EIF5AL1, CTDNEP1, POTEC, MAGEB1, TEX14, MAEL, TOR1AIP2, TAAR8, MORC1, CXorf49B, CACNG1, SHANK1, SOHLH2, KLHL30, OR10Q1, TP73, ZNF32, SERGEF, EPS8L2, OVOL1, FAM174C, HUS1B, PDCL2, H2BC1, TXK, KRT19, F8A2, POTED, SLC38A8, FAM186B, ZNF837, HOXA11, EXOSC3, FSCN2, SRSF8, ENKD1, DIO3, MN1, PDIA3, KLF14, ACBD3, CALHM1, SYCE1, YJEFN3, TRIM50, TTN, UBALD1, ALPK2, MPC2, DDX4, SRY, CDR2L, SYCE1L, GPR162, ZNF502, BCAS2, EID3, HDGFL1, NXPH2, KRT85, PIP5KL1, PRR20D, TRIML1, ITPRID1, LRRC39, SPACA1, GRM7, ZDHHC11, FOXC2, CYFIP1, COQ10B

Column: supp_gkr120_TableS1-NB1_5mC_peak_table.xls-peak_chip_NB1_5mC-loess_ann-Unnamed_13
Caption: Supplementary Data
Genes (1084): USP20, MELTF, THOP1, DRC5, MAP1S, ZAR1L, FGFR3, PCDHA12, NF1, SH2D4B, ARHGAP22, PANX2, HS3ST3B1, TUBGCP3, RUNX3, GRIN3B, CASKIN1, SEMA6B, IGFN1, SLC5A10, CALHM1, CHID1, ZBTB7A, IBA57, MATN4, TJP2, KIF1A, BAHCC1, PTBP1, GATA6, MXRA5, ZNF213, FGF23, SACK1E, PLXNB2, ALPP, ANAPC2, LIMCH1, ZNF707, PCDHA9, ESPNL, ZNF74, MAGED4B, BANP, MBNL2, RNF166, SHANK2, ACOX3, WDR97, PIK3CG, SAMD4A, COL22A1, EHD2, WWC3, DHRSX, GNAT1, IGSF9B, SIK1, MUC2, ABR, CLCN7, TNFRSF1B, B4GALNT4, KCND1, RIMBP2, CDH3, PLEKHG4B, CFAP299, LPCAT1, TOP1MT, PCED1B, KSR2, CBFA2T3, MTCL1, TAF4, GGT7, MYH3, FAM110B, DIP2C, RGS12, PLCXD1, HAPLN4, CALHM4, PRMT8, POM121, NEDD4L, AGAP3, MLF2, MAST1, DAXX, MOB3A, PML, PBX1, COL18A1, UGT1A9, AJAP1, TSGA10, ASIC2, SBK1, GYS1, CAMSAP1, BRD1, SH3BP5L, SETD1B, MAGED4, PTPN21, CRACD, UGT1A7, RTP1, NLRP7, IDUA, ZNF324, TOR4A, NFIX, GPER1, GAL3ST1, LRCH2, LRP3, NFKBIB, RPL13, RB1, ADSS1, SSTR5, SIX3, SEC16A, ALPG, GPR45, KCNQ1, RPS6KA4, CAMK2G, NRROS, AHRR, RSPH14, UGT1A4, ZNF775, ZSWIM4, SHISA6, TUBGCP2, IKZF1, SNX29, SNRNP70, PRKCZ, ZBED4, HIC2, POFUT2, H3-3B, NLGN4Y, ACTN1, KCNJ4, CLPSL1, TUBB6, NLRP4, CHST2, FLRT1, KIAA1671, CHST12, JAKMIP1, UNC80, LARGE1, IRF2BP1, ARMC9, MYO15A, OLFML2A, ZNF236, POM121C, NBEA, CELSR1, PCDHGA1, BCL11A, DLL1, ZNF331, RAB7A, ZNF324B, GRAMD4, CANT1, PCDHA5, ELFN2, KCNQ2, FOXO3B, TSPEAR, ADGRA1, PARD6G, PCDHGB7, GNG7, ZNF618, CLSTN1, DOHH, ZIC4, TMEM74B, ZSCAN18, NFIC, DOP1B, OCA2, RBM47, MAG, BRF1, MEGF6, ZNF366, CEP72, EFCAB11, TRIM50, ZNF275, LAMC3, CHLSN, TRIM3, ALDH16A1, NOM1, CAPN15, GLIS3, ZNF205, LMTK2, GOLGA3, RTL1, KLHL6, AKAP12, FBRSL1, KCNV2, CHST1, ESRRA, P2RY2, RNF126, FLNC, KCNF1, ZNF503, ADAMTS2, FHDC1, PDZD4, CCKBR, PITPNM2, GRIN2B, JAK2, DLK1, BEND3, GREB1, ADCY9, PTPRN2, ZFPM1, PDGFRB, PDCD1, SAFB2, FRMPD4, EPPK1, ATP8B3, ARVCF, GPR20, RASA4, SALL3, MPRIP, RYR1, FUT1, TCERG1L, CBY2, IL17RD, ZNF629, ZNF689, GALNT9, FBXL19, LONP1, CTBP1, FAT3, RIPK4, PKD1, MMP28, JARID2, IGF2R, CEP170B, RAB27A, SH2B2, CDH20, DNAAF5, ABO, SLC12A4, DNAH5, PRAG1, FBXL7, MPC2, ALPI, BNIP2, ZNF831, GJA5, LHX2, JPH2, ATP5PB, PCDHA13, TBKBP1, GET4, GIMAP1, NXN, KLF11, GABRD, GPR35, GDF10, PCDHGB2, ARHGEF18, LHX5, QTGAL, ZNF628, PTP4A3, UGT1A6, PLEKHF1, RERE, FMN2, SLC43A2, ABCA13, WRAP73, HSPA6, FNDC1, RFLNB, TMEM8B, SLX9, RHBDF1, ARHGAP27, DENND1C, EPHA2, LRP5, PXDN, IGSF9, INPP5F, PYCR1, PCDHGA8, ZNF783, C1QTNF7, ZNF71, TMEM184A, NFATC2, LAMA1, LRFN2, ANKRD33B, EBF3, PIWIL3, RNF213, TMEM204, MRAP, GRB10, DNAJC5, FOXO3, JPH3, KEAP1, L3MBTL4, UGT1A10, EHD1, ADGRD1, LRRK1, BICRA, RAB11FIP3, IRF2BPL, OBSCN, JMJD4, SPPL2B, WDR24, SYCE1, LRRC8E, STARD13, ANKRD30BL, CELSR3, BICD2, SLC25A6, WDR81, PLEKHM3, SIPA1L3, NRXN1, ZNF598, TRRAP, TRAF7, POTEF, GNAS, COL6A2, RPTOR, GNPTG, CIT, EPHB2, RAI1, PLPPR3, TNFAIP2, ST6GALNAC4, HS3ST1, BCL11B, CRAMP1, NHSL1, NTNG2, SPRN, PPP1R3D, EXOC3, TUSC1, MEX3D, CELSR2, AUTS2, GRAMD1C, DACT2, DIRAS1, AGAP1, GAK, ZNF827, LRP8, SRGAP3, SDF4, ZMYND8, SMAD6, KCND3, KCNA5, SBNO2, CHRNA10, PTGFRN, FCGBP, CHDH, ZNF787, RGPD8, SKI, INTS1, STK32C, CILP2, MYORG, GRM3, SLC39A3, COL27A1, ANTXR2, FBXO46, GNAZ, TP73, GGN, ADAM33, IRS1, TNN, CYTH3, ADI1, LMF1, DCAF15, WNT7B, MAP2K2, NGFR, KCTD15, IGF1R, ARHGAP31, TAS1R3, PCDHGA11, PHYHIP, SV2C, B3GALT6, MYH14, RASGRP3, CTTN, FOXRED2, ZNF517, KIF17, MEST, STMN3, OLFM1, RREB1, BEND7, ATCAY, ENPP7, B3GNT9, ELK3, TENM4, JPH1, ATP9B, APOA4, COL6A1, PRDM16, TXNRD1, SLC27A1, NADK, TRIM2, FUT4, PCDHGA5, FSD1L, ADRA1D, PCBP3, PDIA2, TNXB, MED16, F7, ZBTB17, ISLR, C2CD4C, WDR13, SLC6A18, RGS19, TRAPPC12, CDH5, AGBL4, BRI3BP, POMGNT2, F10, SNRPN, CCDC17, AGRN, ZNF853, SACK1H, DPYSL4, COLEC11, PACSIN1, TRIO, TIGAR, TPD52L2, TRIM29, MPST, ZNF425, EZHIP, SLC6A19, HERC3, SCARA5, ST7, SLC2A5, PCDHA1, ZNF536, CFAP74, PTPN14, CHST3, CSNK1G2, FAM20C, UCK1, MTA1, TBC1D14, TPST2, PNPLA7, TAMALIN, ANKRD11, EXOC2, RFLNA, DLGAP2, RGMA, TBX3, GPC1, SOX10, RPS27A, RBMXL3, INPP5A, LRRC4B, FZR1, PCDHA2, DISP3, ATP11A, LYPD1, ARHGEF10, GPR39, ST14, WDR27, KCNG1, TNFRSF1A, SELENOO, F2RL3, KCNK3, PCDHGB6, GSDMD, GLB1L2, LRFN1, ZBTB46, APBA1, SH3PXD2B, ZBTB20, SH3BP2, MYH7, RALBP1, SLC45A4, PCGF3, DNAH10, CCDC88B, STAU2, DNAH17, STRA8, PDZRN3, ATAD3A, UGT1A5, MTCL3, PCDHGA4, LRPAP1, PHLDB3, ZNF672, XAGE3, RGPD4, FBXL13, CABP2, SLC26A1, AICDA, USP42, HK2, GZF1, PCDHGA3, LDLRAD4, PCDHGA2, JAKMIP3, MAST4, SPRED2, CAVIN1, PTPRF, CUX2, RTN2, DAPK3, NFATC1, FBF1, GFPT2, MAPK8IP2, MN1, SYDE1, ZFP64, H1-7, CUX1, NRXN3, ZKSCAN7, TSSK6, PLCD3, KLHDC7A, PACS2, HLX, RAB35, CACNA1I, THBS2, CERK, DEGS2, NRXN2, HELZ2, SLC9A3, XKR7, SDCCAG8, ADAMTSL2, EIPR1, ZFP41, AXIN1, SFMBT2, RFX2, GABRB3, KRT27, IQSEC1, TPO, C1orf159, TSC2, DNAJB6, LIG1, WNT5B, PCDHA11, CYFIP1, IRGC, LOC728392, RTN1, USP6NL, ARHGAP45, BID, CHST5, UGT1A3, ALX3, POLR3E, ESYT3, LAMA5, FBXL18, NCLN, SLC25A29, ZNF696, KDM2B, ZNF835, NINJ2, ZNF746, TMEM132E, GTPBP6, SLC12A7, MAD1L1, CACNA1A, GNA11, SLX4, RASA3, DSCAML1, ZNF467, MORN1, ZNF500, NLRP2, NOTCH1, CPLX1, FLT4, KNDC1, GJA8, FBLN7, ZNF579, ATXN1, SLC47A2, SUN1, NOTUM, GFOD1, DUS3L, FGF3, KIF24, TEX29, TTLL12, FLNB, NPAS3, SMPD3, TOLLIP, HDAC4, NKPD1, SLC25A24, PLVAP, TMEM82, LMNB2, ZNF821, SCRIB, SLC41A3, ZNF317, OTOF, SFMBT1, TRAPPC9, PRKN, RBFOX3, TENT5B, TRPM5, TENM2, MVD, PCDHGB1, INPP5E, RBFOX1, AP2A2, KCND2, KLHL26, HS6ST1, PCDHA3, BCOR, PRAM1, ANKRD13D, PPP1R13L, SLCO3A1, PRR23C, MGAT3, TMEM151B, ING1, SON, PPARA, ZFYVE28, SSTR3, ZNF777, KLHL34, TFAP2E, CLEC16A, SRI, NYAP2, SMARCA4, GLI2, CCDC88C, LHPP, RASD2, OPRD1, LDHD, CNTNAP3, ADARB1, CHRNA7, LRRC27, CHRNB2, TSNARE1, ZNF497, HS3ST3A1, A4GALT, EGFL7, HSF2BP, VGLL4, ZNF697, CCNL2, SLC22A2, GCNA, MEGF8, FAM120B, AKAP8, TERT, MMEL1, PCDHA4, KCNJ14, PPP2R3B, SHROOM3, CHST8, ALDH4A1, ZAP70, ISLR2, TEF, FASN, TESC, MMP17, OTUD7A, PMEPA1, ASMTL, NPHP4, MAP3K6, PRR19, TBCD, PCDHGA7, MAFG, EPN1, TNRC18, AP3D1, PCDH8, DCHS1, RP1L1, LMAN2, PNPLA6, ZNF319, PWWP2B, CYP2D7, GLI3, ZNF100, OPA3, WDR37, DLGAP1, CENPF, FAM53A, TIPE1, NOTCH3, HIVEP3, OR2L13, ZBED1, RYR2, HECW1, CHERP, ZNF710, PLEC, MACROD1, CDC42BPG, CPNE7, CD4, REPIN1, TGFB1I1, SERPINH1, MID1IP1, UHRF1, CDH4, TJP3, METRNL, KCNG4, NR5A2, R3HDM4, PTPRS, ACTL9, CACNA2D4, SH3PXD2A, ARPC4, ICA1L, SHC2, CTDP1, ADARB2, PCSK1N, TRIP13, DIO3, ADAMTS7, RAX, PRKAR1B, KDM4B, ADAMTS17, C2CD2, GAL3ST3, PDE2A, TTC3, HHIPL1, HPCAL1, DUSP4, BOLL, KCNN1, PTX4, CHRNA4, HOXB3, NCK2, MYO1C, ZNF837, MYO18A, TTC7B, ZNF516, SCN4A, GNG4, MRNIP, C10orf71, SPEG, PTGIR, GCNT1, GJB1, PLPPR2, HAS1, PLCB3, BTBD19, MEX3A, CYBC1, KCNG2, MISP, ZNF423, CD58, NELFA, KCNC4, UNC79, IQCN, PDGFB, JAG2, FAM53C, WNT7A, SLC20A2, SCAMP4, PCDHGA12, POLRMT, PCNT, LRBA, SLC19A1, MYT1, PLEKHG5, IRS2, ZNF668, EHMT1, ATAD3B, RSPH6A, NR2E1, MAP3K11, FOXP4, CDC42EP4, NEURL1B, BRSK2, PNO1, DFFB, ULK1, BCL6, TUBB2B, ATXN1L, RADIL, BLCAP, USH1G, CATSPERQ, AP2B1, CT47B1, PAX8, ELFN1, ASPSCR1, CLASRP, SDK1, IFT140, ZSCAN10, TUBB3, PCDHGA6, TMEM151A, DOCK4, SH3BP4, EXD3, CCER1, DACH1, SPTB, REXO1, CDHR5, CHRFAM7A, USP49, MAP7, MAGEB1, SNX8, KLHL35, DRD5, EPHA8, CCDC154, ABHD16B, TEX101, SPG7, SLC66A2, ZNF786, EFTUD2, ADD2, ZFP92, MAPK4, UBE2K, NID1, ZNF496, SIX2, NOX5, PLIN5, PIEZO1, MYO9B, TRIM56, AJM1, DOT1L, GRM6, OSBP2, RGS7, ZC3H12D, EVPL, ATP8B1, CELF6, SLC22A1, KIAA1614, UCKL1, RD3, NFYA, FGD3, SRRM2, ADAMTS10, DRC7, CHST6, EPHA10, TAFA5, MAGI1, KLHL29, SPSB4, NRBP2, ABCA7, IGSF21, UGT1A8, OR2C3, FAM124A, PCDHGB3, SPDYA, WFS1, SURF6, ATP10A, FARP1, TBXA2R, FLNA, PRDM15, NDUFS7, MLLT1, PDGFD, RASSF7, CASZ1, PCDHGB5, SCAF1, PCDHGB4, MUC6, FOXK1, TFDP1, CHST11, UNC13A, MYH6, ANK1, CPTP, ADAMTSL1, KIF26B, SPIRE2, SORBS2, KCNC1, RPH3AL, TECTA, KATNAL2, ARRDC5, PTPDC1, SGSH, CLDN18, PCDHA6, PDE9A, SCARB1, PCDHGA9, PUS7L, C2CD4B, VIPR2, MAPK8IP3, PTDSS2, TMEM200B, GGACT, MYT1L, ADAMTSL5, MID1, ALOX5, PCDHA10, KRI1, CACTIN, MCF2L, GFRA4, COX10, DGKQ, LINGO1, HEPHL1, B3GAT1, PIP5KL1, PCDHA8, EPX, AOPEP, CNTNAP1, CACNA1H, FRMD1, PCDHGA10, RASGEF1C, TAS1R2, TESMIN, CDR2L, RTP2, HIPK2, MRGPRF, EPHB4, MBP, IL17RA, MC1R, KCNJ12, NOS1AP, SAFB, KIF26A, SMOC2, GALNS, PCDHA7, DAZAP1, MAML3, RUNX1, TRPV3
